Source: Rummagene, which extracts columns of genes from supplementary tables. Genes are given as human symbols even where the study used another organism, and not in the table's order.

Genes (11): PDGFRA, ALK, BRAF, EGFR, NRAS, PDGFRB, KIT, ROS1, ABL1, ERBB2, KRAS
Column: v1.xml-Table_1-Mutations_Used_to_Select_Targeted_Therapy

Genes (14): RET, MTOR, BRAF, AKT1, IDH2, SMARCA4, NRG1, IDH1, EGFR, FLT3, ARAF, ERBB2, MET, PIK3CA
Column: v1.xml-Table_2-Gene

Paper: PMC5463457
